Source: Rummagene, which extracts columns of genes from supplementary tables. Genes are given as human symbols even where the study used another organism, and not in the table's order.

Genes (22): AR, BICRA, CSF1, DDX6, EEF2KMT, FN1, GSN, HSPBP1, LAMB1, METTL21A, PPP2R5E, RAB1A, RAB4A, RAB4B, RAB5A, RUVBL1, RUVBL2, SEC16A, TOR1AIP1, UBB, VTN, YWHAB
Column: Table_2.xlsx-Tursiops_truncatus-Unnamed_2
Caption: total of 27 EVs parasite proteins and 36 dolphin proteins were identified (Figure 6A; **Supplementary File 2**)  Click here for additional data file

Genes (18): BICRA, CDK1, CPT2, EEF2KMT, FAM86B2, HSPBP1, LAMB1, MAGEA1, METTL21A, PFN1, RAB1A, RAB4A, RAB4B, RAB5A, RUVBL1, SQSTM1, TP53, VASP
Column: Table_2.xlsx-Homo_sapiens-Unnamed_2
Caption: total of 27 EVs parasite proteins and 36 dolphin proteins were identified (Figure 6A; **Supplementary File 2**)  Click here for additional data file

Paper: PMC10050594
